Paper: PMC7336447
Gene lists read by software from the paper's tables and supplementary files (Rummagene). Names were converted to human gene symbols, whatever the organism studied; row order is not kept.

Column: 12876_2020_1356_MOESM1_ESM.docx-0-Accession_key
Caption: RNA sequencing on RNA extracts from human liver biopsies (healthy normal-weight individuals, n = **1**)  Additional file 1: Table S1. In-house gene panel on candidate genes associated with NASH and fibrosis
Genes (139): ABCB11, ABCB4, ACACA, ACACB, ACTA2, ADGRE1, AIM2, AKT1, AOC3, APOA1, APOA5, APOC2, APOC3, ATF6, CASP1, CASP3, CASP6, CASP7, CASP8, CCL2, CCL20, CCL5, CCR1, CCR2, CCR5, CD14, CD163, CD36, CD68, CD86, CHUK, COL16A1, COL1A1, COL1A2, COL3A1, COL4A1, COL5A1, COL5A2, COL5A3, COL6A1, COL6A2, COL6A3, CPT1A, CPXM1, CTSK, CYP7A1, CYP8B1, CYSLTR1, DDIT3, DGAT1, EFEMP1, EIF2AK3, ELK1, ERN1, FASN, FBLN5, FGF19, FGF21, FOS, FOXO1, G6PC1, GLP1R, GPAT4, GPBAR1, GRB2, GYS2, HMGCR, HMGCS1, HMGCS2, IL18, IL1B, INSR, IRS1, JUN, KHK, LAMC3, LDLR, LGALS3, LOXL2, LOXL4, LRP1, LTBP2, MAP2K1, MAP2K2, MAP3K5, MAPK1, MAPK11, MAPK8, MCAM, MMP2, MMP24, MMP9, MRC2, MTOR, NFKB1, NLRC4, NLRP1, NLRP3, NR0B2, NR1H3, NR1H4, PCK1, PDGFA, PPARA, PPARD, PPARG, PRKCI, PRKCZ, PYGL, RIPK1, RIPK3, SCARB1, SCD, SERPINH1, SLC10A2, SLC22A7, SLC27A5, SLC2A4, SLC51B, SLCO1A2, SMAD2, SMAD3, SMAD4, SQLE, SREBF1, TGFB1, TGFBR1, THRB, TIMP1, TIMP2, TIMP3, TLR4, TNF, TNFRSF1A, TRAF2, TRAF6, VCAN, VLDLR, XBP1

Column: 12876_2020_1356_MOESM1_ESM.docx-0-Gene_name
Genes (91): AIM2, AKT1, APOA1, APOA5, APOC2, APOC3, ATF4, ATF6, CASP3, CASP6, CASP7, CASP8, CCR1, CCR2, CCR5, CD14, CD163, CD36, CD68, CD86, COL16A1, COL1A1, COL1A2, COL3A1, COL4A1, COL5A1, COL5A2, COL5A3, COL6A1, COL6A2, COL6A3, CPXM1, CTSK, CYP7A1, CYP8B1, CYSLTR1, DGAT1, EFEMP1, ELK1, FASN, FGF19, FGF21, FOS, FOXO1, GLP1R, GPAT4, GRB2, GYS2, HMGCR, HMGCS1, HMGCS2, IL18, IL1B, INSR, IRS1, JUN, KHK, LAMC3, LDLR, LOXL2, LOXL4, LRP1, LTBP2, MAPK1, MMP2, MMP24, MMP9, MRC2, MTOR, NLRP3, PPARA, PPARD, PPARG, SCARB1, SLC27A5, SLCO1A2, SMAD2, SMAD3, SMAD4, SQLE, SREBF1, THRB, TIMP1, TIMP2, TIMP3, TLR4, TRAF2, TRAF6, VCAN, VLDLR, XBP1
